Paper: PMC8172979
Gene lists read by software from the paper's tables and supplementary files (Rummagene). Names were converted to human gene symbols, whatever the organism studied; row order is not kept.

Column: fgene-12-598296.nxml--Gene_ID
Caption: These genes include MAPK14, TRPM2, STARD8, PDLIM5, BCL3, BLOC1S5, GBA, RBMS1, CD14, and CD36. **Table 4**  Description and potential functions of 10 genes selected from the 55 intersecting genes expressed in both FH and FH-CHD but not in N, H, and CHD groupsMAPK14TRPM2STARD8PDLIM5BCL3BLOC1S5GBARBMS1CD14CD36
Genes (10): BCL3 BLOC1S5 CD14 CD36 GBA1 MAPK14 PDLIM5 RBMS1 STARD8 TRPM2

Column: fgene-12-598296.nxml--Genes
Genes (11): ACTB BCL3 BLOC1S5 CD14 CD36 GBA1 MAPK14 PDLIM5 RBMS1 STARD8 TRPM2
